Source: Rummagene, which extracts columns of genes from supplementary tables. Genes are given as human symbols even where the study used another organism, and not in the table's order.

Genes (50): NRN1, LCK, TESC, JUNB, KLF9, LAMA2, CSRP2, PCK2, CHAC1, HBEGF, RCAN1, DRD2, ITGA1, THBS1, FUT1, HSPA5, KRT6B, ZFP36, ADM2, TMEM176B, RSAD2, KLRC2, CSTA, TMOD2, FGF19, SOCS2, PDK1, IGFBP2, PPL, MME, MAP1B, INHBB, KRT7, VIM, MYORG, OBSCN, NGFR, SLC2A1, TRIM25, GBP1, SLC36A4, NEB, SOX6, INSM1, SMARCA1, FGL2, PDE2A, RARRES2, SOX5, CTNNA2
Column: 12967_2025_Article_6176.nxml-Table_1-Shared_genes

Genes (8): BTLA, LAG3, HAVCR2, CD27, CD4, CD8A, CCR7, FAS
Column: 12967_2025_6176_MOESM1_ESM.docx-0-Panel_1

Genes (8): CCR7, CTLA4, FAS, HAVCR2, PDCD1, CD4, SELL, CD8A
Column: 12967_2025_6176_MOESM1_ESM.docx-1-Panel_2

Genes (5): CD8A, CD27, FAS, CCR7, SELL
Column: 12967_2025_6176_MOESM1_ESM.docx-2-Panel_3

Genes (6): CD8A, CD27, PDCD1, FAS, CD4, BTLA
Column: 12967_2025_6176_MOESM1_ESM.docx-3-Panel_4

Genes (6): FAS, CTLA4, CD4, LAG3, CD8A, HAVCR2
Column: 12967_2025_6176_MOESM1_ESM.docx-4-Panel_5

Genes (5): CD24, PROM1, IL4, ALDH1A1, CD274
Column: 12967_2025_6176_MOESM1_ESM.docx-5-Panel_1

Genes (123): RUNDC3A, C9orf152, PFKFB4, MIDN, S100P, SESN2, HSPA5, RARRES2, TESC, PTCHD4, DTNA, CSRP2, SLC36A4, JUNB, EGLN3, VIM, PDK1, SOX5, SMARCA1, ALDH1L2, PFKFB2, GPR153, MAP1B, CHAC1, RASIP1, AK4, PTPRH, ANPEP, RSAD2, SLC9A3, HTR1D, MOCOS, DGKQ, TRIM25, SLC6A9, TDO2, ALDOC, SLC16A4, KLF9, MYORG, MME, GPX2, MISP, WDR54, JDP2, MGLL, ITGA1, FGF19, KCNH8, CLIP4, SESN3, RAPGEFL1, DRD2, GOLGA7B, GBP1, ONECUT3, ARMH4, GRAP, OBSCN, TCAF2, NGFR, LAMA2, OPRD1, AGMO, RCAN1, SOCS2, SLC46A3, PDE10A, P2RX6, HKDC1, INSM1, TLCD2, INHBB, LCK, ADM2, TTC39B, CTSO, OCLN, SLC4A3, DNAJC6, TSPAN5, CAVIN3, FUT1, AZGP1, KRT6B, ENO2, KRT7, PPL, RIMBP2, PDE2A, SLC2A1, FGL2, IGFBP2, RHOF, TMEM176B, CFAP96, PROX1, RNF212, NEB, OXGR1, KLRC2, PITPNM3, SACS, PCK2, COBLL1, RNF24, CAPN6, CAVIN1, SOX6, CIDEC, RNF183, NRN1, HBEGF, CSTA, TMOD2, P4HA1, ZFP36, PPFIA4, NXPH4, F5, IFIT2, CTNNA2, THBS1
Column: 12967_2025_6176_MOESM1_ESM.docx-9-Gene

Paper: PMC11834280
